Paper: PMC5940770 (part 20 of 49)
Gene lists read by software from the paper's tables and supplementary files (Rummagene). Names were converted to human gene symbols, whatever the organism studied; row order is not kept.

Column: 41598_2018_25357_MOESM4_ESM.xlsx-Pathway_database-Unnamed_82
Caption: we queried the induced DE genes in the MSigDB database32. Nine of the top 1**5**  Supplementary table 5
Genes (475): KIF15 HBD ATP6V1A MAPT KCNMB1 STAT1 CXCL13 BTK YWHAG UGGT2 GSTM4 NDUFV2 CYSLTR1 SGCB ATP6V1C1 CD28 MYH3 CRHR2 CIAO1 IFNL2 NFS1 BLOC1S6 RBX1 CXCR2 CCL25 PTGES3 PDE1A SLC7A8 ATP1A1 TEK HMGB1 GBF1 SMURF1 NAE1 GANAB DHRS9 CEP192 TRPS1 KCNH4 SYT1 GLMN RHOT2 CHRNA6 HAX1 LIPE SHC4 MIS12 RSF1 WNK4 FBN1 HPS4 ATG4A DGKZ PIK3CD MED6 POLR2H NUP107 PRKDC HTRA2 GPR135 AP3S1 CTF1 FPR2 LZTS1 RPA1 GABRR2 HEXB GADD45G IER3 S100A1 NAB2 HEXIM2 KIF22 FGB GLI2 CXCR5 APH1A HAS1 CHRNB4 RFC3 MCM6 ASGR1 ZNF254 GNG3 PSMA1 OR2A5 TMPRSS3 RAB35 AURKA PGAP1 POU3F3 TRAF6 LEP TICAM1 KHDRBS1 IL4 ATG3 SLC7A6 ARFGEF2 POLR1D IFNA14 CRTAM PTPA PRSS2 KIF4A PRNP EIF3I MRTFB CEBPG CXCL8 CXCR6 TTK VWC2 ECPAS STRADB CD37 INHBB WNT4 IPO5 DPYSL4 RPL39 TGFB1 SYCE2 KCND3 RANGAP1 KCNK1 CHRNA2 FOXF1 GNA15 SPN SLC25A12 ATP6V0C PRKACG CHRNB1 NR4A2 CLEC11A COPA SUPT4H1 FGFR4 SLIT1 KRT6B UBE2N GRM5 CNGB1 CCL22 CDC42BPG SF3B2 MT-ND1 SIRPG RPL35 MRE11 TIMM10 ISG20 MYO6 CEP250 IRF8 KLK8 PYGB ELP4 HDAC5 KPNA5 CEPT1 KCNQ2 RRM1 CHST9 TPM1 FGF3 UBE2B NDUFC2 DAPK3 KLHL9 RACGAP1 PTPN2 CD81 UBE2D3 TIMELESS CERS5 PPT1 PTEN GFPT1 SPTBN1 PLA2G4E SERPINA2 PSMA3 SMAD3 NGF RFC2 MDFI GBA2 SDS F2R OPRK1 SNCA AK3 ERCC6 INS CASP3 HTR2A PIK3R4 CASP8AP2 NLRP12 KAT6A EIF5 RASSF9 PECAM1 MTIF2 PRKCD HTR1B NUP93 MED13 CDC6 PSMF1 AIFM2 SLC6A18 NRCAM ME1 GNRHR RUNX2 PRKACB ERBB3 SLC22A12 DAG1 PDPK1 TAF5 ZW10 CDKN2C CEP290 CITED2 HERC5 THBS2 GRM4 CLDN23 RAD50 YBX3 TIMM8B GFI1B HOOK2 TCF7L2 MAML1 EGLN2 RELA PSME1 EIF2B4 BDNF MOV10L1 DOCK10 NMBR PLEK2 PSMB8 TLN1 CYP1B1 TUBB IL12A GTPBP4 WHRN VAMP3 PIK3R5 CDIPT NFATC3 HMGB2 CPLX1 CFL1 UQCRB RASL10A ERAP1 PPP3CA PIK3CB UXT GSTZ1 NOL3 RTKN RPS9 INTS2 FBP1 PLA2G4A CXCL6 HNRNPU NUP153 LAMC3 KCNK4 SRI CDK5 DMPK CDIP1 HMGCS2 IL11 MT-ND4L RAN PSME2 KIF1B RPL3L CXXC1 DDX54 GAD2 SLC44A5 TYROBP SPCS1 PSMD12 RPS6KA1 SGCA CYBA MLST8 RAD17 EIF3G BTD PLCE1 PROK2 EIF2S3 PCSK9 NDUFA9 RPS6 DEFB107A CORT HYAL1 EEF1G DNASE1L1 UBA52 MAST1 C7 EML2 CEP63 RHOF HBS1L TNFRSF10C KCNMB3 POLD4 YWHAB ATM MYL11 ZNF675 PRKCQ TSC1 CDKN2D NUP205 SNRNP200 COL25A1 CD79A MT2A ITGA9 FLT4 OPA1 PEX1 LEFTY2 GRM1 OR14J1 COX18 GRK6 CCL1 STAG1 CLCN3 GNL3 RUVBL1 CEBPD RAC2 CASP9 GRIN1 GRK1 NUDT4 GCLC PICK1 PIK3CA BMP2 GNS SOCS1 CEBPB GSK3B SCNN1D HDAC1 TNFSF15 TPTE PSMC3 GNAT2 IL27 CDC27 COX15 CXCR1 CDK1 BMP4 EPHB6 EIF2B2 PCBD2 TXNL4A PSMC1 TAF12 HTATIP2 HCFC1 AMOT CCNT1 IGFBP3 SRSF12 SLC25A4 BACE1 BNIP3L ST8SIA4 RAB2A ORC6 SKP2 EDEM1 ELP2 GNG4 SPHK1 PPP2CB TNR FTCD RAPGEF1 GLIS2 CST7 COPE GAA TRAF4 BCCIP CCR1 H3C2 TAPBP BOK SRSF6 YWHAE PLCB2 RPL30 FOXE1 UGT8 TNF CREBBP NME2 ITGA6 BPTF BMPR1B APOE MEF2C TRIB3 DGAT2 PDHB LPCAT2 MYH9 PSMB3 POP7 PLAGL1 CTBP1 EREG PSMD1 MAPK8 DYRK1A TRAF3IP2 F2RL3 HPRT1 ELK1 GPAA1 GABRA3 NDUFA8 RASGRP4 SCG5 H4C4 COL9A2 PDE11A PPARGC1A ATP2A2 STAT5B RAD23B MAP4K1 KCNJ15 PPP2R5D PIK3C2A GPR4 FOXO3 RBPJ CCR4 QTRT1 TESMIN RIPK1 RYR3 CLEC7A SPINK5 GOT1 FES KITLG

Column: 41598_2018_25357_MOESM4_ESM.xlsx-Pathway_database-Unnamed_83
Caption: we queried the induced DE genes in the MSigDB database32. Nine of the top 1**5**  Supplementary table 5
Genes (460): BTG1 APLNR HCFC2 RAD50 SLC25A15 EEF2 CEBPG TYR GSTP1 DAXX CHRNB2 IFI6 EIF4A3 CGA DOCK2 CCR5 DTYMK MCM7 SUPT5H CCL25 GBA3 PTGS1 GRK7 RPS7 TNPO1 COX10 AURKAIP1 PTAFR IDE GPD2 SGCB GCNT1 RASA1 THEM4 CFHR1 LNPEP SVIL GNG5 MINK1 RPN1 YKT6 GCM2 POLE HAP1 DPYSL5 KIF11 PSMB4 REL FPR1 IFNLR1 CDK5 TPD52L1 COL9A3 SCN10A TMX1 GGA1 GLIS3 KLKB1 PTBP1 NR4A3 RFC4 CYBRD1 MTOR GSTM5 SPON2 IFNL1 ATP6V1B1 EPB41 MARCKS UBE2V1 GNAZ NUP210 TAB2 GNG4 TNFRSF10D TGFA DDX56 RABIF CEP290 DGKE GTPBP6 NFATC4 HMGCS1 CMKLR1 HSD17B12 HCLS1 PKDREJ CPLX2 SPP1 TGFB2 CX3CL1 APC CSF3R ERC1 THBS3 PEX6 SOS1 SPTBN2 SYK NR4A1 C8A UHMK1 POU6F1 PHLPP1 PDIA3 ZWINT GSK3B ATG4B HRH3 CDK11A GRIN2A KCNMB2 CLDN3 CLDN16 IGF2R S100A12 NLRP3 FN1 CXCR4 CDKN3 FGF4 DMD MAML2 C5 TSC1 RPSA LLGL1 CDK19 CCL11 HASPIN BRAF RYBP MAPK3 SOCS3 ITGA8 CLOCK DBH RFC3 APOL3 PSMA4 GLIS1 FYN PSMD10 GOT2 ATOH1 PPP2R1A DGCR2 GRM5 ADGRB1 PIK3CG IPO5 SLC7A7 PRKCE MDM2 NCOR1 PRKAR1A FOXP3 IPPK RAD23B MT-ND5 GPR132 PAX7 H3C3 MYO18B BRCA1 PLCE1 PLCB2 PSMD13 LPCAT3 BCL10 RAP1GAP EHD4 TESMIN DGUOK SRSF5 MYC ITGAV ERN1 RERG GNAQ SLC22A15 RELA TIMM9 SNRNP40 ELP3 IL6 INHA NDUFV3 CCL3 POLR2I PIK3CD MYO7A GAD1 SCNN1G RPL31 TRAF5 CD79B NUCLEOLIN RPL3L DYRK1B IRF9 NDUFAB1 HYAL2 HSP90AA1 GET3 SELP ZYX SCG5 CBX4 KAT6B ATP1A4 OR2A7 GUCY2D HTR1D SLC25A13 MEIS2 EGFR CIRSR GOT1 NRSN1 CHRNA7 RAB14 RPA2 PRKACG HGSNAT MRTFB CHAF1A RAF1 RAB3A COX4I1 PLA2G4B OPRD1 TERF2 LMNA PKLR HIF1A MT-CO2 RNASE2 PDE1B ATP6V1E1 ING1 PTPN21 AMPH CDC6 KCNJ3 ZNF281 SMURF2 UBE2E1 PSME4 IRF4 ELL ATG4A NDUFS1 MAST2 SREBF1 SPINK5 BLNK PROK2 CMPK1 KIF23 FOXF2 RALY CREBZF TAF13 NUP58 CCR2 BMP7 PDIA5 RALBP1 UBE2C SERPINA4 RHOJ RUNDC3A TGFB1 RAD21 TNXB FOXF1 KCNQ3 EIF3H PPM1A CST8 EIF2B4 HUS1 TICAM2 RPL4 RPL22 IFNA16 EIF3J CDA SERINC1 ERAP2 PEX10 RARA FGF10 OPRL1 RBX1 STAG2 BUD31 PREX1 KCNK10 TRIM22 RBBP4 IL10 UQCRC1 PHF5A CXCR6 GHRL ERBB2 SGCD IER3 POLR2H CPLX1 SLIT2 MSH2 SERPINA5 IFNL3 MED14 ENO1 PLA2G5 RPS6KA2 PSME2 ARFIP1 HTR2C NBN MAP3K20 PSMA1 DNASE1L2 KNG1 SHOX ITLN1 HFE RPL35A KPNA6 ATP2B1 COL3A1 TIMM13 FBP2 KRT83 RRM2 FCN1 BMP6 NUP133 CEP250 CNTF NOLC1 GPR65 CHRD HDAC6 GFPT2 SERPINH1 BNIPL UBA52 PSMC2 MYH4 PPP3CB KIF22 CASP9 RIPK2 MMS19 TPM2 SLC7A9 CP HNRNPUL1 CHRNA3 GML TGFBI CYSLTR1 DERL1 GPR139 GLS PALS1 CUL1 CERK SSR1 FRK PAFAH1B1 CASP4 IPO7 ENPP1 INTS3 PREB STT3A TUBB1 CXCL9 CTDP1 TMSB4X ATP6V0D1 CHRNE HDC GABRA4 F5 RUVBL2 WNT5A PIK3R1 MSH4 AIFM3 KCNIP2 LTBP2 HAAO PLCB3 RILP SYTL4 YWHAZ PDE1A HEXIM1 NUP155 OR1A1 COPG2 TLR1 PIK3CA HDAC2 SF3B3 UPF2 OPA1 FOXO4 KCNE1 KIF5A PSMA2 NDUFA9 AK5 SGMS1 FGFR1 SRSF7 KCNK5 CDKN2D KCNMB4 RANBP1 NLRC4 TOPBP1 STARD3 NDUFA1 EGLN3 MAP4K2 MTIF3 SLC25A5 PPARGC1B CCP110 F2RL1 IL9 ERCC8 RB1 VTI1B BMX CDK5R1 TTN CEP70 TAF6 EIF2B5 PSMB9 PPP2R5E DEFB107B CD80 KMT2A CTCF CXCR2 H4C5 HBE1 NMUR1 YWHAG SLC6A19

Column: 41598_2018_25357_MOESM4_ESM.xlsx-Pathway_database-Unnamed_84
Caption: we queried the induced DE genes in the MSigDB database32. Nine of the top 1**5**  Supplementary table 5
Genes (453): GMNN BST2 CXCR3 RRM2B MYH6 OTOF OR1A2 APOM GRPR PEX12 IRAK2 CX3CR1 PLAGL1 TIRAP CDK5R1 KIF15 GABRA5 COX11 AMT COPZ1 CHRNB3 VAPA SIN3A ITGA9 PPP2R1B KCNK17 GNB1 CBX4 ERBB3 CD80 RABEPK HGD RANBP2 HACD3 HYAL1 FOXP3 UPF1 FGF5 CCM2 PIK3R1 PUM1 PNMA1 SLC3A1 GALR2 PSMC3 SREBF1 SGMS2 ITSN1 YWHAH KRT1 DEFB1 PPP3CC NEK11 ADGRV1 IL7 PDX1 STT3B PTPN22 PSMB5 CCR3 DBP PSME3 RNASE3 GAD2 CXCR1 NUP37 TAF6L CHAF1B CITED1 RNASEH2A RFNG GTPBP1 NUP214 GLA EIF4A2 BTG4 PICK1 GAPDHS HEXIM2 GUCY2F OXCT2 IVNS1ABP GCNT3 DOCK3 PSMD11 PLK1 CLN3 CCL2 CEP41 KIF26A ING4 FGF12 CDKN3 ERCC2 CD81 WFDC12 PRPF6 CTNNBIP1 GJA1 DGCR6 NONO BCAM GIT1 PLCG1 ATP1B1 POLE2 COL4A2 ATR KCNJ1 FEN1 RPL41 MARK4 YKT6 TAF4 EPAS1 GPR68 CDC42EP2 EIF2B5 CPA1 SLC22A16 KDELR1 FGD1 IGF1R KRT85 IRS2 PPARGC1A NUP42 CLDN4 RFC2 IGSF1 TTR KCNJ4 SLC25A15 PREX2 NMUR2 AGO1 THBS4 SLC25A10 PSMA2 TGFB3 TBK1 CPNE6 TIMM17A FPR2 DGKK NPM1 KIF25 HPX PPP2CA HTR1B SYK SLC25A6 RICTOR POLR2J C5AR1 TNPO2 SRSF9 GNG5 ENPP2 PIK3CB HBQ1 FYN MKNK1 PDE2A DRD2 CREB1 GLI3 CLDN3 GPR17 PPP3CA IFI6 TAF1 TRAF2 LCLAT1 MAML3 SSR2 ISG15 HAL AKAP12 PIK3CA PRKCG HELZ2 BMP7 IL3 F7 DCT CHRNB1 POLR2K SGK1 TGFB2 AURKC HDAC3 RASGRF1 TNFRSF1A PRKAA1 KCNK6 WNT6 ATG4B PSMD14 AKAP7 CHRNA4 CEP72 NDUFB6 IFNLR1 SOD1 PSMF1 RHEB IL12A UTP11 SLC7A8 ELMO1 RPS6KB1 CYC1 APC2 BRCA1 UBE2C USP39 SHOX2 ELP4 IGF1 POU6F2 INHBA COL16A1 KCNE2 MSH6 TAGLN NDUFAB1 DCC MYO18A TUBA4A H4C6 HGS RIPK2 RPL36 RPL35 SCN11A HSPA4L EIF2AK3 MYC SERPINA5 DEFB108B PGA4 GNG7 ATG4A HTR3A HIRA RAPGEF2 RASSF1 CCT3 SLC6A2 UBE2H LAMTOR5 EMC8 HNRNPA2B1 PLA2G6 UBE2N FOXF2 CHRNA1 GLIS2 SNRNP70 MDM2 CDK8 MAP3K7 THEM4 GOT2 UBE2D1 PRKG1 IFNA17 SGCE GCSH RPA3 CCR6 UHMK1 NUP188 KAT8 OR2AE1 MED17 BNC1 PIK3CG MYO1A PRKAR1A MAFF CASP6 VTN CUZD1 TYRP1 GLS2 GSPT1 BCL2 KCNMB3 GHRL PSMA5 NRAS TAOK1 CDK5R2 CEBPZ TRAF6 NDUFS2 ATP6V0D2 KIF5B BNIP1 SRP9 EIF3I BMI1 OPRM1 RPS8 SDHA SKIC2 CDIP1 HBS1L TUBB2A NCOR2 DYRK2 C8B CDT1 DNASE1L3 MMS19 RELA RAB27A CCL27 ITGB1 OPRK1 SMARCA1 TRPC3 RPL4 MT-ND6 BPTF SELP TLR9 UQCRH IDS KCNQ4 ME1 DEFA1 RASSF9 CERS1 ZNF345 NDUFA13 HMGB2 SRSF6 MDM4 MIA2 NR5A1 PLCD1 PLA2G4E KMT2A MNAT1 CEP290 TLR3 PDE1B COX4I2 CREG1 RBM14 TUSC3 SPTBN4 FXYD2 HPS1 CDK11B PRKAR1B CX3CL1 ATP2B4 MME NCK1 RFC4 GSTO1 NOP58 H3C4 TIMELESS MNT MTRF1 DDR1 RAD51 RPS6KA3 PEA15 CNBP RBPJ HTR1E TP53 FXR1 PSMA3 CDC7 FCN2 GPR143 PSMC1 CHST4 MAP4K3 GNAS EIF5 LMNB1 ATP6V1F SERINC2 IFNL1 KEL MSH5 CDKN1A ELL2 SAR1B SGCD CHMP1A MBD2 DUSP21 PNPLA3 ARHGAP27 TRIM28 STAT1 RPS27A ATG4C S100A13 CRTAM CCL13 STUB1 KPNB1 SF3B4 KIF2C DRD1 ERG GAK KARS1 DKC1 EP300 HDAC1 SLC8A1 INTS4 ATP6V1C1 GPC1 SOS2 EIF1AX ZFP36 DPH1 APPL1 KCNN2 FANCG GRIN2B SGSM3 NF1 IPO8 EPB41L2 MYO9A TPM3 TIMP1 THY1 GSDME LPCAT4 SDF2 RALA RAD50 DEDD CUL2 HNRNPDL HDAC7 SULT1B1 EIF5A KCNQ5

Column: 41598_2018_25357_MOESM4_ESM.xlsx-Pathway_database-Unnamed_85
Caption: we queried the induced DE genes in the MSigDB database32. Nine of the top 1**5**  Supplementary table 5
Genes (449): NOP14 MTF1 CXCL1 DKK3 MAP4K4 CHRNA7 KLRG1 TLR4 DHCR24 TGFB2 ATP6V0E1 ERBB4 PTEN PDE3A ATRX CRYAA CHRNA6 CYCS FDX1 RPS6KB2 C8G SFTPD INHBB CAVIN1 KALRN PMF1 PIK3CB ENPP1 ANK3 KRT7 MECP2 DYRK2 UBE2D2 TFG DRP2 DYRK3 NUP205 NDUFS1 GSS PIK3CD EIF3J MDFIC RAD51 SRP9 CLDN4 HTT AZU1 UBQLN4 FGF16 CLDN5 VCL TSPO PLPP1 PIF1 CCR1 TRIB3 GABRA6 TRIM13 H3C6 G6PC1 PSMB6 RORA P2RY11 APPL2 GNG7 PSMA6 KCNJ5 CHRNB4 REN HAO1 ITGB3 RFXAP CD2AP WNT1 ERCC3 ING5 GATA4 MINK1 RAB5C NPM1 SRSF9 BABAM2 COX18 EPC1 FGF6 ELL3 ATG4C KLK1 RANGAP1 SLC9A7 TINF2 RIDA CCR4 PLCB1 MNAT1 SRD5A2 COX5A COX15 HDAC2 GNG3 RPS9 CALCA SRC NCK2 KDELR2 COASY XIAP CCL14 APP TGFB3 SYNCRIP RNASE6 PIK3R1 ATG4B ZFP36 PRKAR1B EIF2S3 DEDD2 PTPN3 GNA12 IDUA UPF1 IL9 KIF5C SLC8A2 TSG101 HMGB1 NDUFA2 ERAP1 PEX13 BRAF TAF10 PDE1C IL12B NR4A1 PIK3R2 RHOA PGD PPP3R1 FGD2 PPP1R17 CHEK1 GPR4 TUBB2B H4C8 BTK SF3B5 NTRK1 ENPP3 RAPGEF3 HSP90AA1 SIAH2 CDK12 HDAC11 KIF2C TIMM17B HPD LGTN PPP2CA ENTPD4 ATP4A RAD51B SLC17A2 WNT7A CDK5RAP1 ITGAL COX6B2 RAC1 HRAS BNIP3 CEP76 DEFB110 PPP2CB RFX5 GJA10 SRPRA PSMC4 SLC7A9 TRPV4 RBM14 CASP8AP2 GATAD2A REXO4 CSAG2 VOPP1 LAMTOR5 INTS5 GLCE GSK3B PITRM1 IFNL1 CDCA7 FBXO5 PPARGC1B ATXN1 PACSIN3 HLA-A EIF5A CXCR4 NBN GAPDHS TIMP2 ATP6V1E1 XPO1 ARL4D TOMM34 CHMP1A AKT1 SOX30 KCNMB4 IGF1R MAX GAMT SMN1 GPRC6A DNASE2 TAB1 ZFP36L1 RPA1 DLG1 CITED2 CREBBP SCN1B CCR7 BOC GDNF TPM4 RPL36A ZNF593 MYH9 TBX5 DEFB1 PRKAA2 FPR3 IFNA2 NKX6-1 MYO1C NDUFS3 DEGS1 KIF3B SLC27A2 PAK1 MYH7 POT1 CADM1 PLA2G5 LPGAT1 KDM5B RPL35A FGR EDNRA TM4SF4 PPP2R5A REC8 EIF2B1 KCNS1 ERN1 COMMD7 KRT9 RPL23 CHRM1 CHUK SLC67A1 NUP35 CUL3 OR2AG1 UBE2K EIF4B TK1 IPO9 IL12A KCNG2 HDAC1 GNG8 GLA DYRK1A CDC42BPA OR1B1 DEFB4A RPL5 CDKN1A CX3CR1 CDC42EP5 RLF TNF SLC25A22 BCL3 BTC GOLGA5 HTR3B CEP41 MLLT1 PRKAR2A NMUR2 GSN GNB2 KIF2A TAF4B CUX1 MUC20 NDUFA1 CHRNB3 CPB2 PCDH15 SPO11 LPCAT1 GALR3 RAB35 RFC5 ATG4D GPC2 IDS RPL13A SCG5 APH1A FOXS1 CTSA NFIL3 ESPL1 DDR2 SERPINA6 CREM NR5A2 IGFBP4 CDS1 MYC KIF22 GTPBP4 SPTBN5 LCN1 MKNK2 WHRN HIPK3 MAPK8IP2 SQSTM1 VDAC1 GLUL SGCG TAF7 NDP BNIP2 S100A4 NUP43 MEFV CERS5 CXCR2 NXF1 TRPS1 PSMA3 HSPA2 KCNN3 KCNJ10 RALBP1 DDIT3 PSMD2 POLR2K PRKCD GLP1R AKAP6 GRM8 ATP1B3 IL1A DEDD ENO1 COL4A3 SEC13 CLN5 HERPUD1 IFI6 TNFSF10 SIRT1 MED21 CENPF RASGRF2 PSMA4 FOXH1 PLCE1 IL36RN CCL28 SLC2A1 LAT PPP3CB UPF2 CCL2 GCNT4 HDAC8 SERINC5 DAPK1 MS4A1 HIPK2 ISG20 SDHB LALBA RPS6KA6 GRIN2C NDUFB1 F8 SOD1 CDKN1B CENPE SYVN1 OPRL1 CRB1 KCNK3 CD14 GSTO2 PSMC2 ADGRD2 NR6A1 PRG3 NHEJ1 CEP57 NPBWR1 RER1 KCNK7 BMP1 PSMD12 CD81 G3BP1 TLR1 DOCK4 RFC3 CILK1 STRADA VWF SLC5A7 SMARCA1 HOMER3 INSL4 HTR1D RPS27A EPAS1 SNRPA CDA HSP90B1 HTR1F SHC1 GLIS3 UBE2D1 ZW10 SLC6A20 HUS1 SGCE RPL41 BCAP31 TRAF6 RND1 HRH1 PPP1CA

Column: 41598_2018_25357_MOESM4_ESM.xlsx-Pathway_database-Unnamed_86
Caption: we queried the induced DE genes in the MSigDB database32. Nine of the top 1**5**  Supplementary table 5
Genes (455): ATP6V1F UBP1 TBX3 PRDX2 SLU7 SERPINA7 RPSA BMP10 UBE4B EPAS1 IKBKB H4C9 PPP1CB RGS3 CITED2 CD2 IFNA21 WLS GRK5 TSC1 ERBB2 PPP3R2 SFTPD CCR5 CHST2 ANKFY1 ZFYVE16 COX4I1 ZWINT DRD1 TXNL4A TK2 DEDD2 MRPL12 BDKRB1 STRADB WNT10A GFRA1 INTS6 ATP6V1A GMNN AR SMPD4 OR2AK2 PRKAR2A PTGDS POLR1G CHD1 ARL6IP5 GATM KAT2B MTSS1 RIMS1 RPL36 DKKL1 TUBB3 PIK3CG IL2 STUB1 CLN6 ITGB4 GLDC NOTCH2 CYGB LAT2 CDS2 RAD51C CDC42 TAF5 COX5B UBE2L3 MEA1 ENTPD4 IDUA CCL15 TFRC SRPRA ERN2 GSN PRIM1 KCNMB2 HBZ LARGE1 BNIP3 XCR1 IRF7 PEX14 FOXO1 OR1C1 NDUFB9 PDE3B DGAT2 RPA2 PLA2G6 MYO9B GNG8 MEIS2 CD86 KCNJ12 SOS1 HLA-B POT1 DOCK5 GNA11 RCC1 VEGFA RPL15 SLC6A3 EIF4A2 DLG2 HMOX1 KERA GCK CASP9 TCF7 F9 PPP2R1A MYO3A ITGAM IL17F TAF11 CENPF ATG4C CTPS1 PSMA5 PSMC3 TEX15 ATP1B4 TRAF7 KLK2 KCNN4 HSPB1 SLC27A5 GJC1 IRAK1 HTR6 PSMA4 DMBT1 RORB XPO6 TLR2 NKRF TLL1 PTPA RAD52 ELOC GNA13 CIITA NPBWR2 S100A7 TTN PIK3R3 NTRK2 VDAC2 EGLN1 MOV10L1 SPA17 SLC17A3 NUP85 SLC30A3 RNASEH1 BRSK2 PSMC5 TIMM23 RGS12 UPF2 GPC3 CLEC1A IRAK3 RHOB RND3 RPL22 LNPEP NCK1 MAL MNX1 PRKACB KRTAP5-9 GCM1 SEC23A LTB RIPK3 CCR8 HMGCR SGMS1 NDUFS4 PDLIM7 RAD51B B3GALNT1 RHOC NR6A1 GAL ENDOU INHBA PPP2R5B PRKAB1 UBE2D3 EIF3A AQP1 DAPK2 CXXC1 MYO18A NUP37 FGF7 PHKA1 CDK16 CXCL1 CETP SLC34A3 GNB3 FUBP1 ORC1 KIF13B EIF2B2 RAC3 RFXANK FGD4 OPRM1 SLC8A3 PABPN1 RPF1 GPR17 BPNT1 CXCL10 H3C7 SPDYA GSTZ1 CHST10 TRIM38 MYH7B CRH RRN3 SRC KCNJ6 RAPGEF4 ENPP2 OPRL1 PPT1 TIPIN CEP57 TGFBR1 MED6 SCN2A MPZL1 GTPBP6 PSMD3 CCR10 NDUFB10 IAPP RHOA RASGRP1 SLC6A14 SMARCAL1 CHRNB4 CLDN6 COG2 KNG1 GNAI1 PLPP3 PRPF6 GMDS DYRK2 TAB2 ATP6AP2 KIF23 GPR65 GALNS FECH ERN1 PIK3R1 IL2RA MAP4K5 PPP2CB RXRA GOSR1 BTG1 RPL5 ZW10 ERAP2 PLCH1 HRH2 KIF1C RFC1 KIFAP3 CUL4A PSMB7 C1GALT1 EGF LPIN1 RNASE2 NRBP1 AKTIP ATP2C1 CDC42BPB FOXO3 TRA2A COL4A4 SMC3 CORT GTF2H1 KCNH1 HTR2B SPARC CEP63 APH1B IL4 EIF4G2 TAF8 CDK5RAP3 PLCB2 CRIPTO KCNN1 ATG4D SELP CALCA RPS27A SIRT3 PSMD13 TRO FGF17 SNRPA1 DEFB103A HDAC9 HIP1 CXCR3 VAPB GOLT1B CDKN2A RPL23A UBE2E1 PSMA7 MYEF2 IL12B AXIN1 AKAP7 CHRND ATXN3 CPLX1 LPCAT4 C9 CRMP1 KCNK4 PTPN4 CETN2 NDUFA10 RFC4 EPC1 GSTP1 COX7A1 IGHMBP2 HDAC3 LILRB1 SIRT4 KIF4A SLC22A2 CLOCK POLR2L KCNS3 INS YY1 TLR6 CALCOCO1 IL1A GRM4 MYH11 HDAC10 CRK IGF2BP2 STIM1 MKNK1 CPN1 WNT7B NPHS1 CXCR5 RNF11 GRIN2D HDAC2 SCIN NUP205 DNMT3A PLG DHCR7 STAT5A GBA2 TNNC1 RPS6KA1 NRAS CDC45 EBI3 CDKN1B CHRM1 NOP56 NTHL1 ELP2 KHDRBS1 ESPN BCL6 PPP3CC WDFY1 DEDD TP53 HPRT1 TM4SF5 MTERF1 HDC RPL32 SDHC PDPN DHRS3 ERCC5 FOXC1 KIF2B KNTC1 LMAN2L GCG NUP210 P2RY4 RAF1 SLC2A2 HPS4 CRYAB CCL3 POLA1 LAMA1 GLRA1 ERCC2 CRABP2 JAK1 TSC2 TKTL1 CDH13 RAB3A CIDEA NDUFS2 GNGT1 BRAP PDE2A GABRB1 SGCG CHRNA7 HSPA4L PRKAR2B PIK3CA DSCAM CD14 KCNMB1 PIK3R2 HTR1E DEFB112 PRKRA SKP1 MBD1 IFI16 SPON2 NDUFA6

Column: 41598_2018_25357_MOESM4_ESM.xlsx-Pathway_database-Unnamed_87
Caption: we queried the induced DE genes in the MSigDB database32. Nine of the top 1**5**  Supplementary table 5
Genes (438): ITGB5 CKAP4 IL2RB HDAC3 CILK1 ZFYVE1 PSMC6 SAA1 IRS1 RPS6KA2 CEPT1 GJD2 LPIN2 KATNA1 CXCL10 NFIB DAXX CALCR GPHRA GNAI2 TBK1 RNASEH2A PRKAB2 PSMB8 VANGL2 HES6 LTBP4 IL20 ELP3 DHRS9 SMNDC1 DMPK SEC24B TCF12 RNF14 HTR7 SNRPB NRBF2 IARS1 CDKN2A LATS1 PRKAR2B PDE3A GNGT2 IL4 TIMM50 CNBP GUSB PIK3CB PTK2 CDKN2C LAMA3 IGF2R SPAG11B ATP6V0A4 N4BP2 CDC42BPG RASSF9 DRD2 AKAP9 TMPO CSNK2A1 CDK7 ORC2 CDC6 KCNN2 KCNH2 EZR MYBPC1 SLC6A5 MYO6 LRP1B CUL5 MYOD1 HYAL4 PTPN5 CCR7 GNE MKNK2 HTR4 CKAP5 ATG7 P2RY4 RGS4 ENPP3 PPP2R5C PRIM2 JAK2 CLEC3A CD2 RBM14 PMPCA TRADD ANKRA2 IL17F CHD2 STIM1 CRH INTS7 SOCS3 FGF7 CDC42EP2 MAP3K20 PLD1 CSPG5 TUBB4A GNGT1 SERPINB10 SNAP25 CCL19 AQP2 PRDM9 ERN2 IGHMBP2 SDHD GNB4 ATP5F1A POLA2 CEP250 PPP1CC ETS1 NOP58 CNMD GNA12 GRM8 KRT1 SLC22A3 CH25H KCNJ14 GSK3B GLUD1 EFNA3 EIF2B3 NUP43 MRTFB KCNV1 PPP3R1 DHRS2 CYP11B1 CCL3L1 MSH2 GBA2 NUP214 RNF4 PDE1A GNAI1 SLC9A1 F2RL1 GPC4 H4C11 RACGAP1 ATP2A2 PSMA5 ROCK1 MAP4 GTPBP4 TGFB2 ALAS2 TCF7L1 ITGAV APLNR PSMC1 TICAM1 DEFB118 CHRNB2 COL4A5 HSD17B2 NCK2 HPCAL1 MYH8 HGD HMGB2 GLRX2 CKLF TSC2 FGF18 TNIP1 HPGD DSCAML1 CDC16 WNT10B CCR2 KPNA2 UBA52 DAPK3 PSMC4 ICMT CAMKK2 DIABLO HTT H3C8 NDUFS5 HIP1 SLC30A5 DIAPH1 KLK8 PSMD4 KCNMB3 RPL6 CDK17 SNTB1 CXCL11 CXCR6 TXNRD1 RFXAP GPR68 PLCB3 MYEF2 SCN2B DLG1 NDUFS4 SNRNP200 CETN1 RPH3AL CTF1 RIPK1 DRAP1 FOXO3 PHKA2 PRKCZ BNIP3L TLR3 ISG20 PIK3R3 PRKACG RSF1 SPHK1 KIF20A EGFR GRP PPP2R1B STT3A CLEC1B TRA2B IFNA4 RPS6KA5 SLC2A4 CEP63 SPG21 KCNMB2 EPYC STAT5B RAPGEF5 IRAK1 NPHP3 KCNJ1 CPLX2 PDE4B HTR1F TAF12 PSMB1 SLC6A6 UBE2E1 PIK3R1 KIF2C CBX4 TNNI3 CHRNE TLL2 COX7A1 ARSB KLF10 NTN1 HLA-C ARAP1 LAX1 UBE2L6 ZEB1 F2 PSAP BCOR RHOC PIK3R5 CRTC1 CD8A CD27 KIFC3 TAF1A VEGFB B3GALT2 PTGER4 USP39 EEF1A1 RASGRP3 MS4A2 HIPK3 RFC5 MEN1 ATXN1 RPL36A PAPOLA GNG12 HBS1L CLRN1 BPTF GEMIN4 KLHL2 SLC38A3 CXCR4 WNT8B GFPT2 NKX2-5 RPA1 UNC119 CREB5 STIP1 OGG1 SRC TLR7 FGF8 ORC1 ATP6V1B1 COX4I2 GHRL GDE1 MBOAT4 GABPA BTK RPA3 ZWILCH NLRC4 HDAC4 BTG1 FIGNL1 KCNK1 CLDN7 FOXN3 NDUFA11 ERLIN1 GFUS NOTCH4 RPL11 PEX16 CRISP1 ELOB BRCA1 RAD51D GFRA2 PRKCA POM121 CCR9 IL5 SIRT5 ADGRG1 OR2B11 KIF5A AUH GABRB2 XPO6 ZFYVE9 PPP2R1A COX8C SYVN1 PSMA6 LAMB1 NELFE DHX15 MARS2 BDKRB2 CALM1 MSTN IGF2BP3 LPIN1 PSMD14 NDUFB2 MTSS1 MKKS REV1 SPN BMP2 PTGES3 RAD52 IGF2BP2 HTR2B CHRND TOP3A GBA3 S100A8 NDUFS3 ATG4D SLC27A1 THPO RPL27 P2RY11 XPO7 CX3CL1 SLC17A4 SEL1L PLOD1 SGMS2 PKD2 YAF2 GLI1 GOSR2 TAX1BP3 PLCB1 DEK CDK10 RHOB DOCK6 KCNK5 CHRNA7 IL2 KCNQ1 SMC3 ERCC6 KIF25 EIF4G3 SPP2 HTR2A ZDHHC13 EIF4B VDAC3 ERCC3 SIRT4 DNER DEFB113 RSL24D1 PIK3R2 COG3 EIF3B MAPK1 BARD1 TAF9 RICTOR OR1D2 SLC27A6 PLCE1 GALR1 NDUFA9 SPDYC TAMM41 MECP2 PROP1 TSPAN6 FGD5 EPC1 TAF6

Column: 41598_2018_25357_MOESM4_ESM.xlsx-Pathway_database-Unnamed_88
Caption: we queried the induced DE genes in the MSigDB database32. Nine of the top 1**5**  Supplementary table 5
Genes (432): CD28 HIBADH CCL2 TCF7L2 PLCB2 ATP6V1A KCNK6 ATXN2 PIK3R5 RPL3L KCNK5 RHOD UBE2M ORC3 COL5A1 TBP KCNQ2 PDE1B NLRP3 PLCG1 CMKLR1 IL7 H4C12 ETNK1 DBP OPCML CEP70 KIF2C MBTPS1 TRAF6 HSD3B1 TRAK1 HSD17B14 BTG4 GHSR PRKAG1 SOS1 SCIN INHBB XPO7 GALR2 PSMB10 CP BRCA2 CLASP1 AKR1C1 MMS19 BMP4 SMARCD3 RAC1 ALG3 GLS ATP6V1B2 CHD3 SNRPB2 CHRNG H3C10 CCR3 NRBP1 SLC9A2 MOV10L1 NUP50 CX3CR1 UBE2G1 CACNA1H ELP4 SLA2 PTGIR CHRNB3 KCNN3 TXNRD2 ORC2 SCG2 PPP2R5D EREG VEGFC SPHK2 HSP90AA1 RPA4 STT3B FGD6 XRCC4 RPL6 MAST2 BFAR CLEC3B RNGTT HSD17B10 NUP35 BRAF TNNT2 NUP42 LTBP2 PSMD5 HTR2A RAD52 GRIA1 CDK11B PIK3CD ATP5F1B CYTH1 IL2RG GSK3B NDUFB3 INTS8 DNTT CRTAM LAMB3 OR2B2 PEX19 WWOX ITGB6 GPRC6A MYBPC3 UBE2N TNF CSNK2A2 PTGS1 POLR1A RAD54B TNK2 TRAF2 RUNX1 TICAM2 GGCX GNB5 NR2E3 THBS4 PAK1 GNPDA1 CLEC7A TAPBP GNGT2 CDKN1C GCSH PDE3B ADGRG2 KHDRBS1 MUSK ILF2 RIPK2 KAT5 TUBB4B NDUFA2 RSF1 SCG5 GPC5 CETN1 BUD31 BIRC3 SLC34A3 TIMM8B AURKA GNA13 LATS1 KRT7 PPP1R3A DPF1 RNF41 WNT9A MYF5 CD24 PSMB9 SKP1 COPS2 ATP6AP2 PDE4C ZFYVE9 HPCAL4 HDAC5 MYO6 PRPF4 DHX8 MAPK10 TICAM1 SLC30A3 DEFB114 PPT1 DEFB127 COX5A FGF2 GPS1 TXNL4A KPNA1 FADD NMUR1 SCN4A EIF3C PSMC4 ERCC6 IGFBP3 MSH6 MED16 CXCL10 ANKRD13C GSN PRKCD CYP11B2 PPP3R2 KIF5B BNIPL CREBBP NDUFS6 PLCE1 CERK SCAMP1 RPA1 IDE RPL23 SERPINB12 HDAC4 NEK11 NCOA6 DMBT1 MBL2 IGF1 DOCK8 DTX1 EIF4H SNAPIN ERLIN2 NOX5 MYH9 PSMC5 DRD1 FBXO5 PLCB4 PCBP1 F2R PRKCA ZFYVE16 ARAP3 DNAJC4 PIK3R2 PARP1 GNAI3 GABRB3 UGDH BCKDHA IL3 KLKB1 SRGN CETN3 RPL34 LAMP1 GNA15 GRPR KCNK10 NEBL HTR6 YY1 S1PR2 NDUFS4 PI4KB MXD4 IL7R ITGB1 PLD2 EIF2B4 RORB OR1D4 DCLK1 RAD21 TGFA RNF5 B3GALT4 ERCC8 MAP7 FKBP9 CKS1B WNT11 CRISP2 HAS1 PKHD1 KCNJ15 CXCL12 FOS CLEC2D STAT1 COG7 HUNK LPIN2 CCL3L3 ERF CXCL1 SNRNP200 EIF4G2 REL TNFRSF1A CDC42 CLDN8 CANT1 KLC1 ZFPM2 SLC22A4 CHKA BRCA1 RAPGEF6 COX7A2L SLC7A2 KCNMB4 CDKN2C E2F1 DMBX1 PSMA6 PRKACA UCP1 CTSA CHRNE RPS6KA3 RPA2 SGPL1 TAF9 CD27 TPD52L1 ITCH TPSAB1 SAR1B MYO9B FTH1 RHOBTB1 LPIN3 RNASET2 PHKB NPPB S100A9 ENTPD4 YBX3 PROK2 IRS1 HIF1A KCNH3 TEAD4 CALM2 GNAI2 PRKACB ERCC2 IFT57 AQP4 PLAT PSMA7 ATP2B1 EEF2K PTPA APOM FOXO4 NDUFAB1 CD8B STT3A SNTB1 PREP DLG4 TLR4 STEAP2 ZWINT EFNA4 NOVA1 CDC20 THY1 SIRT5 CALCRL RASA1 SPCS1 IL22RA2 GCK KCNA1 CDK2AP1 NR0B2 LBP INS MST1R IDO1 IFNB1 RPL3 SNTB2 FGF9 IFNA5 CDC42EP5 EDA NDUFS5 GEMIN5 KIF3B TAF13 SLC3A1 SRC LATS2 KRT18 GNS CXCL11 PSMD2 KLF11 SFTPD TLR8 HACD3 RXRA SEC24C PSMD1 EIF2AK1 CDKN2D ASGR1 ITGB2 TGFB1 POLE HTR2B TAP1 TAF1B LCK HLA-E ME1 PTPN6 CDK11A REV3L DHRS3 HNF4A IRAK3 SPAG4 CPOX PSPN GFRA4 LAMC1 YWHAB SLC6A6 ATOX1 TNKS GLI2 DRD3 ZDHHC17 CXCR5 FOXP3 GABPB2 KCNMB3 IL2RB

Column: 41598_2018_25357_MOESM4_ESM.xlsx-Pathway_database-Unnamed_89
Caption: we queried the induced DE genes in the MSigDB database32. Nine of the top 1**5**  Supplementary table 5
Genes (425): STAT3 DPAGT1 NUP54 ERCC8 TAPBP UBE3C CSNK2B KCNC4 RSF1 SERPINB3 HNF4G S100G HSPA4L PIK3CG WNT16 XIAP PPP2R5E DNAI2 PRKAA2 PSMD10 TPO RPL7 ESR2 KLF4 CDK9 CLDN9 HIPK2 TLR9 PEX26 AXIN1 RNF7 HSD3B2 SFTPD BMPR2 GRIA2 KCNMB4 RNF11 MAPK8IP2 TSPAN7 KAT2A LAMC1 HTR2C SEC24D SELP DDIT3 PSMA8 CLIC1 GCLC RXRB SNRNP27 WNT9B SLC30A5 LIF MYL10 NDUFB4 CCL4 CDK11B CHMP1A SNRPD1 RAC2 B3GALT5 APP CMKLR1 NPR1 CHRNG FPR2 TRAPPC4 CDKN2D NDUFA3 CXCL1 OR1D5 NEK6 PRKAG2 RAD50 MSH2 PTH1R KRT19 PRMT8 MYOM1 U2AF1 ISG20 GABRD MBTPS2 BRCA2 PARD3 STX10 DKC1 ATP2B4 HRC SCP2 PIK3R3 DNMT1 CAPN1 SIRT6 E2F3 FASTK IKBKE ADGRV1 SPACA3 BPTF PARP1 PSMC5 CGA RFC2 RNMT CDC45 DPF2 CXCL2 MBTPS1 DVL3 NR1D1 CXCL13 GAS2 GLA ERN1 NCK2 NRL TNP1 PRM1 TRRAP ATP7A INTS9 IL3 PDE4D CLEC4A IGFALS ORC3 GNA14 IL27 EDA2R GTPBP4 KCNK15 RPAIN NEXN FLG LAMP2 MAPK11 SCAMP2 KCNQ3 CXCL10 GADD45A BCKDHB AURKC ERP44 EIF3D FAS UGP2 DPP10 GRB2 PSMC6 ARF6 RHOBTB2 PPP1R3B HRAS HTR7 KNG1 LST1 BTK SNTG1 SCG2 KIF3C NDUFS7 IGF1R UGDH CDC27 DRD4 TEK CRP NOD1 CD38 OR2B3 CDIP1 TPM1 RHOG KCNN4 BLMH RPL35 GNAL IRS2 OPN4 GP1BA CHPT1 DHRS9 PLCG1 SHROOM1 KLF12 HDC SLC4A11 CSF1 ATP5IF1 RAPGEFL1 KIF11 RPS6KA5 SLC30A3 PSMD3 PCBP2 GRK1 COX5B GAS7 CXCL11 TRIM32 IDE RAB3GAP1 ZFYVE9 CD28 H4C13 CETN3 DEFB115 LATS1 PTEN BMPR1B CERS2 DRD2 KIFAP3 KCNJ3 PRKACA KCNK7 KARS1 STATH KNTC1 CTCF CLN5 GET3 UBE2G2 SNTB2 ITPR1 TUBB6 IL10 CXCL8 METAP1 GNS POLE2 CHRNB4 TGFB1 NUP37 RBBP4 SAFB GPC1 CLCA1 CRYAA GLS2 SPCS2 ITLN1 NAA15 FGFR1 PDE4A ZNF146 HAGH SYK SLC9A3 IL4 MNAT1 SMAD2 TGFA TAF4 EXOSC10 PRKCE DOCK9 TLR6 IFNA6 ATP5F1C TICAM2 NSUN2 RELA RPA2 IFT57 PICALM GAPDHS TSC1 CHD4 COL5A2 RHOA CD96 HDAC7 TYMP MAOA PLD1 MYH10 CKS2 PSEN1 LDLR PARP3 ENO1 DDB2 AQP5 TSG101 GNG10 ATP11B ALK EIF2AK3 GPC6 EIF4G3 LUM RAD54B ORAI1 FCGRT POLR1B CALM3 LATS2 KLC2 CCR5 TIMM9 GALR3 TIMM17A HCRT CXCR6 ORC4 COPS5 HNRNPA1 ANKRD27 RAD54L DNAJC19 RXRA FTL PROC OPTN SLC3A2 BRSK2 HDAC8 PRPF6 MBOAT1 SLC6A7 NMUR2 PSMD6 CD2 BABAM2 ILF3 GEMIN6 XRRA1 HDAC5 H3C11 THY1 MED21 RPL7A CDKN2A PPT1 MAP3K5 WWP1 MCM3AP CD36 PSMB2 PSMA7 TOP2A KCNH4 ITGB7 CYP17A1 HIBCH SLC22A5 SLC7A4 GMPPA SNW1 SPAG6 SEC13 PRKCD CXCL12 VWF CLASP2 PTGER4 ERCC3 DEFB4A TAP2 SMG1 IPO5 NDUFA13 CRLF1 UCP2 LPIN3 PSMC1 EIF2B5 RPA3 MTNR1A HSP90B1 PTPN7 PLCG2 PRKACB PDPK1 UBE2V1 NDUFB6 NFATC1 CEBPG CPS1 ATP6V1C1 COX7B AKR1C4 ME3 ITGB2 SREBF1 FGF5 PLCB3 EIF5 TBP SCN4B KATNA1 CCL23 HCRTR1 TAF1C PLD3 CAMKK2 RPL23A FIS1 HLA-F GNAI3 GLIS1 GPS2 DDX19B CYTH2 EFNB3 RPS27A PHKG2 CEP72 CDK13 PROK2 MYOD1 UBA52 KPNA2 STT3B KYNU SQSTM1 RPL17 LTB4R CLASP1 CACNB2 ZBTB32 CREBZF EGFR

Column: 41598_2018_25357_MOESM4_ESM.xlsx-Pathway_database-Unnamed_90
Caption: we queried the induced DE genes in the MSigDB database32. Nine of the top 1**5**  Supplementary table 5
Genes (413): FHIT NFX1 ATP6V1C2 RAB35 CCN2 RNF144B LRP5 RFC3 GSK3B KLF4 UBTF CXCL8 EPAS1 FURIN RPS27 COX8A TYMS CDKL1 AURKA KCNIP2 FASLG KAT2B TCEA1 P2RX1 PLG TAP2 INHA BCKDK BTG1 SLIT2 STAT5A TPM2 PDE7A EIF4H COQ2 PDIA3 MRPL12 CILK1 SNAPIN ATP5F1D ORC4 LAX1 UBE2H CSF2 GRM1 CFL1 CKMT2 IREB2 PSMA8 FGFR1 GATA1 DOK2 NRTN RAC3 KIF1C CSF3 KIF4A ST3GAL1 PPP1R3C CXCL10 SCAMP3 KIF15 EIF2AK4 ISG20 CKAP5 RASA1 CDK12 DDX25 GMPPB S100A11 LY75 NTSR2 PRKCE PTPN9 RAD51 PIK3R1 RUNX1 NDUFS8 CD40 MBOAT2 SLC22A6 PRKACG KRT4 PTGIR SMARCA2 YAP1 RPL7 S100P HSP90B1 PPP1CC PCF11 ZNF185 ESRRG IL4 FOXK2 ATP4A ITGB3BP HDAC7 EIF5A LATS1 MED23 DYRK1A RHOC SYNRG TIMM17B GLIS2 LATS2 ATP7B SPAG9 S100A12 HGD CHEK1 UBB GAST PSMC6 TTF2 ZEB1 ORC5 PEX3 TIRAP CTNNBIP1 CDC42BPB H3C12 SCN5A CHRND CDIP1 XRCC6 PSMD7 PTPRC DYRK2 CALR THBD DR1 PSMD11 CREG1 MAP3K20 IRAK1 COXFA4 RPL7A TMED4 PDE4B CPT1A GNG11 GOT1 PRKCG HPD H2AC18 PRKACB RPA4 CD3G LARGE1 TOP2B CIDEA KATNB1 NFATC2 GRK5 IFNL1 C2 DEAF1 DPM1 RND2 TNNI3 BPI VAPA GATA4 EIF2S1 CANT1 NDUFS1 CALCA PSMD1 ARFGEF2 KAT5 NCOA4 DRC4 SLC30A5 CMKLR1 SMAD3 SECTM1 NUDT21 RAB3GAP2 RPL9 CLIC4 HOXC5 BRAF KCND2 PHLPP1 RHOF CCL3 GEMIN7 CDKN2B OR2B6 TNFSF12 NUP43 ITGB7 CLCA2 IFNA7 GNA15 BARD1 PRKAB2 CDC6 TMPRSS3 MYH9 HDAC9 BRD7 SH2D3A IK IGF2R CHRM1 SNTG2 UBR3 KPNA2 DEFB116 CDK2 SGMS1 IL12A EDAR PNKP HSPB2 MDFI NECTIN1 IL1B LYVE1 ERCC6 HTR3A CRYAB AKR1D1 MYL12A MMP1 PLCB4 SUFU ANLN KCNMB1 HCRTR1 NRP1 SPCS3 KPNA3 TAF4B OPRD1 DMBT1 LCK DMPK HIBCH CCR8 AQP1 FXN MRPL10 CHMP1A SCAP ATG4A SNRPD2 PRM2 ITGB8 ERO1A CPSF1 TP53 MME KCNN1 MAPK12 NR1H4 KCNK17 WNT2 COX7A1 GCLM CD27 MAP3K6 EIF1 LAMP3 SERPINB6 IL3RA E2F4 NEUROD1 RPS27A CERS3 SLC43A1 CXCL13 KISS1 SLC9A4 CLIP1 CBY2 PSMC2 FGFR2 MSH6 HELLS CNIH1 RAD54L PIK3R5 HLA-G BMX SEC23A NIM1K RPA3 CYP19A1 GLUL PARD6A DSC1 UCP3 CXCL16 TRIM37 TNFRSF8 SATB1 IL6 PSMB3 MCEE COL5A3 RPL36 GPX1 PCBP4 GRIA3 EIF3E CDC16 GP1BB CEBPG CLEC7A TSPAN8 PPP3CA FGF9 DRD3 NF2 LGMN MGAM KCNJ4 NOD2 SLC8A1 PICK1 PRKAG3 PRSS1 KDELR1 EGFR IVNS1ABP B3GNT5 ACKR3 HDAC5 DPYSL5 PLOD1 GAP43 ERP44 FLT1 MAOB COL4A3 SMPD2 CXCL6 HOMER3 NDUFB5 STAT1 PRPF8 ALOX12 PSMB1 GNB1 DMC1 BTD SREBF2 PRDM4 KNTC1 HCRTR2 GRB2 ETFA GRM4 GAS1 RICTOR GLDC KCNQ5 OR1E1 LAMC2 POLR1C USP39 NUP62 NAA16 HMGA1 PTPRZ1 SLC7A5 SHROOM2 CLCN3 CTNNA1 DTYMK INS ST3GAL3 CYTH3 ATP1A4 VASP AQP6 PTHLH CEP76 TAPBP B3GALNT1 LDLRAP1 DRD5 WDR1 SLC6A9 CCL5 PSMD4 GABRE RAD9A SNRNP40 CD38 SNTG1 FES NNT BMI1 MAPT SEC31A MYOT KCNQ1 PGR VAV3 CAPNS1 CXCL5 GPI PEDS1-UBE2V1 TOMM22 PLD2 DOC2A HTR4 PROK2

Column: 41598_2018_25357_MOESM4_ESM.xlsx-Pathway_database-Unnamed_91
Caption: we queried the induced DE genes in the MSigDB database32. Nine of the top 1**5**  Supplementary table 5
Genes (404): BRAP ATP2A1 CREM SMARCA4 MYLIP COQ3 RBBP7 DSCAML1 PROK2 CXCR3 PSMD10 CDK11A PPARA GRIA4 SPG7 GLIS3 HDAC8 CYSLTR1 KCNN3 CYP1A2 PIK3CA CERS4 GCSH AQP2 SLC44A1 NKRF GLUD1 ZNF638 BSND CHRM2 PTPRC LYN SCN7A SLC9A5 EIF1AX GRK1 KCNMB2 ETFB STAT3 AKR7A3 PRKAR1A CDK3 GCA IVNS1ABP CETN2 MRPL23 EIF5 CHRNE CLCA4 CYTH4 RBBP8 PSMB1 MAPK13 HJV STAT5B CXCL2 SGMS2 HRAS CALML5 PRSS2 MYO3A HTATIP2 DSP PTPRA RASA2 KCNK3 ARFIP2 IL17F PTS TAPBP GAS7 PDE4C PARD6B SOD1 MBOAT7 LALBA MADD CARD14 RGN EPC1 JAKMIP1 RASA1 MIOX EPRS1 H2AC19 UQCR11 SCIN ERO1B KPTN KIF13B CHEK2 NDUFV1 HCRTR2 CFL1 TMEM101 MMP1 ICA1 TUBB8 PIK3R2 SH3GL2 TRAF3 LIN7A FXYD2 SMAD2 SLC22A7 GNB2 GRP PPP3CB UCK1 ATG4B CLCN1 COX7A2L TUSC3 KAT7 GABRG1 RPL7A MAP3K5 SNTG2 E4F1 CNTRL DEK RXRA TMX1 SMPD3 MATK CMKLR1 OR1E2 COXFA4L2 CPT1B PSMD5 ECE2 GRM2 CAP1 GNAI1 HIPK3 PTH1R CDK16 KCNJ1 CIAO1 SNAPIN CD28 PLPP1 CUL5 PRKCD RNF217 AURKAIP1 SPANXA1 TPM3 IL12B PSMC3 PEX6 GCK SH2D3C PLSCR1 DSC3 NOS2 KIF4B ME1 BCL10 ATP6V0B MTRR ATP6V1D HPD FGFBP1 RPP30 DEFB118 RAF1 NECTIN2 NEB OPRK1 NCOA6 RAD51C EIF2S2 EZH2 ST3GAL6 TOMM34 TIMM23 ST3GAL2 CSF3 PTBP1 IFNA8 MYL12B RAD51 KCNS1 MFN2 BTG1 P2RX3 CFLAR IL13 CXCL11 PDE7B EXT1 SULT2A1 LAT JUN CCN2 GHRL ODAM SMAD4 CCL5 TREM1 S100B DRD4 CDC42EP3 OR2C1 TCIRG1 NLK NOX1 B3GNT8 ZFPM2 PTEN AQP7 IKBKE KCNIP1 MAP4K1 NTRK1 MED24 SPG21 CADM1 NAGLU CRHR1 RABGAP1 UBE2I ERCC8 SET ORC5 SEC24B B3GALT2 TLR1 DRAP1 CXCR2 MATN1 NR1I2 LYZ HTR5A PPP1R3D GP5 SERPINB7 LATS2 YWHAB NDUFS2 MMP2 HTR3B RPL35 GFAP UNC5C CPSF3 OAT VAV1 CCL7 NUFIP1 CXCL9 FGF1 FUT1 GGCX PLCG1 NDUFB6 RPS29 PSMB4 GATA2 HPRT1 BCAS2 EIF3F NFAT5 ATP8B1 TNN LDOC1 IL4 GIT2 ECEL1 HOXC6 CCR9 PRKACA POMC HPS4 VOPP1 RHOJ TRNAU1AP SHISA5 NFS1 SMARCA5 KDELR2 FGR KCNJ5 SORBS1 DPP4 BTG2 MARS2 PSMB10 RPS6KB2 CNTN4 ORC6 RND3 TTN CSPG5 PHF5A TRIP12 ITPR2 ISCU SFTPD RAN CUX1 PRKACG UPF1 P3H4 SLC7A6 GNG12 NUP50 CNR2 IL6 H4C1 MALT1 BNC1 UBE2A INSRR SNRNP70 DNAJB9 RFC4 LPAR2 NUP85 IL7 ITGB8 CDKN2C LNPEP CLN6 HNRNPA1 AMBP CD3G ITPR1 B4GALT7 DRD1 NPM2 UBR5 IDS INHBA ERF POLR1D CACNA1A DDX39A NFATC4 KIF22 EPHA5 KPNA4 RPS27A TBX1 LATS1 CTNNB1 CLN3 CD40LG RGS1 PRKCG LANCL2 KNG1 PSMD8 CXCL14 GOT2 HASPIN TAF5 GUSB IRAK3 IL3 EIF2AK1 LAPTM4A PML ZNF22 PPP1CA DPM2 HSD17B10 CX3CL1 CLASP1 CDKL3 KCNQ2 MSTN STX1A SPACA3 CDC20 PPP2CA ATP5F1E HEXIM1 COL6A3 GNPNAT1 ROPN1B CLIC5 EEF1E1 PEX1 EGF RELA ANP32A WNT2B FGFR3 DUSP21 KLHL20 FGFR4 BRD8 FOXJ1 SCG2 RHOD GALR2 PSMD12 MAT1A PACSIN3 CDK7 ELOC CAMK2A
